Paper: PMC7310461
Gene lists read by software from the paper's tables and supplementary files (Rummagene). Names were converted to human gene symbols, whatever the organism studied; row order is not kept.

Column: 13075_2020_Article_2239.nxml--Unnamed_0
Caption: have the extreme values of μ∗(βf) in each desired pathway are illustrated in Table **5**  The top three nodes and edges of the studied pathwaysUpSNRPD3CTSGELANECD3EPAK5MAPK14INPP5DPIK3AP1IFITM1
Genes (6): BCR, CBLB, CD81, HLA-DMA, HLA-DPB1, PPP3CC

Column: 13075_2020_Article_2239.nxml--Nodes
Caption: have the extreme values of μ∗(βf) in each desired pathway are illustrated in Table **5**  The top three nodes and edges of the studied pathwaysUpSNRPD3CTSGELANECD3EPAK5MAPK14INPP5DPIK3AP1IFITM1
Genes (9): CD3E, CTSG, ELANE, IFITM1, INPP5D, MAPK14, PAK5, PIK3AP1, SNRPD3

Column: 13075_2020_2239_MOESM2_ESM.xlsx-SLE-NODES
Caption: According to our results, 34 significant nodes and the C1QB → C**2**  Additional file 2. Significant and final parameters. The significant parameters of different platforms and the final parameters based on the mixture model in three examined signaling pathways
Genes (121): ACTN1, ACTN4, C1QA, C1QB, C1QC, C1R, C1S, C2, C3, C4A, C4B, C5, C6, C7, C8A, C8B, C8G, C9, CD28, CD40, CD40LG, CD80, CD86, CTSG, ELANE, FCGR1A, FCGR2A, FCGR3B, GRIN2A, GRIN2B, H2AB1, H2AB2, H2AC11, H2AC12, H2AC13, H2AC14, H2AC15, H2AC16, H2AC17, H2AC18, H2AC19, H2AC20, H2AC21, H2AC25, H2AC4, H2AC6, H2AC7, H2AC8, H2AJ, H2AX, H2AZ1, H2AZ2, H2BC1, H2BC10, H2BC11, H2BC12, H2BC13, H2BC14, H2BC15, H2BC17, H2BC21, H2BC26, H2BC3, H2BC4, H2BC5, H2BC6, H2BC7, H2BC9, H2BW1, H3-3A, H3-3B, H3-4, H3-5, H3C1, H3C10, H3C12, H3C13, H3C14, H3C15, H3C2, H3C3, H3C4, H3C6, H3C7, H3C8, H4C1, H4C11, H4C12, H4C13, H4C14, H4C15, H4C4, H4C5, H4C7, H4C8, H4C9, HLA-DMA, HLA-DMB, HLA-DOA, HLA-DOB, HLA-DPA1, HLA-DPB1, HLA-DQA1, HLA-DQA2, HLA-DQB1, HLA-DRA, HLA-DRB1, HLA-DRB3, HLA-DRB4, HLA-DRB5, IFNG, IL10, MACROH2A1, MACROH2A2, RO60, SNRPB, SNRPD1, SNRPD3, SSB, TNF, TRIM21

Column: 13075_2020_2239_MOESM2_ESM.xlsx-TCR-NODES
Genes (100): AKT1, AKT2, AKT3, BCL10, CARD11, CBLB, CD247, CD28, CD3D, CD3E, CD3G, CD4, CD40LG, CD8A, CD8B, CDC42, CDK4, CHUK, CSF2, CTLA4, DLG1, FOS, FYN, GRAP2, GRB2, GSK3B, HRAS, ICOS, IFNG, IKBKB, IKBKG, IL10, IL2, IL4, IL5, ITK, JUN, KRAS, LAT, LCK, LCP2, MALT1, MAP2K1, MAP2K2, MAP2K7, MAP3K14, MAP3K7, MAP3K8, MAPK1, MAPK11, MAPK12, MAPK13, MAPK14, MAPK3, MAPK9, NCK1, NCK2, NFATC1, NFATC2, NFATC3, NFKB1, NFKBIA, NFKBIB, NFKBIE, NRAS, PAK1, PAK2, PAK3, PAK4, PAK5, PAK6, PDCD1, PDPK1, PIK3CA, PIK3CB, PIK3CD, PIK3R1, PIK3R2, PIK3R3, PLCG1, PPP3CA, PPP3CB, PPP3CC, PPP3R1, PPP3R2, PRKCQ, PTPN6, PTPRC, RAF1, RASGRP1, RELA, RHOA, SOS1, SOS2, TEC, TNF, VAV1, VAV2, VAV3, ZAP70

Column: 13075_2020_2239_MOESM2_ESM.xlsx-BCR-NODES
Genes (79): AKT1, AKT2, AKT3, BCL10, BLNK, BTK, CARD11, CD19, CD22, CD72, CD79A, CD79B, CD81, CHUK, CR2, DAPP1, FCGR2B, FOS, GRB2, GSK3B, HRAS, IFITM1, IKBKB, IKBKG, INPP5D, INPPL1, JUN, KRAS, LILRA1, LILRA2, LILRA3, LILRA4, LILRA6, LILRB1, LILRB2, LILRB3, LILRB4, LILRB5, LYN, MALT1, MAP2K1, MAP2K2, MAPK1, MAPK3, NFATC1, NFATC2, NFATC3, NFKB1, NFKBIA, NFKBIB, NFKBIE, NRAS, PIK3AP1, PIK3CA, PIK3CB, PIK3CD, PIK3R1, PIK3R2, PIK3R3, PLCG2, PPP3CA, PPP3CB, PPP3CC, PPP3R1, PPP3R2, PRKCB, PTPN6, RAC1, RAC2, RAC3, RAF1, RASGRP3, RELA, SOS1, SOS2, SYK, VAV1, VAV2, VAV3
